Source: Rummagene, which extracts columns of genes from supplementary tables. Genes are given as human symbols even where the study used another organism, and not in the table's order.

Genes (5): CD200, IL6, CX3CR1, CD200R1, CX3CL1
Column: v1.xml-Table_1-Gene

Paper: PMC5953809
